Paper: PMC12119286
Source: Rummagene, which extracts columns of genes from supplementary tables. Genes are given as human symbols even where the study used another organism, and not in the table's order.

Column: Table6.xlsx-Sheet1-GBM
Genes (10): DDX10, ESM1, DSCC1, CLEC3B, CST1, NUDCD1, SOX4, GABRD, IL1RAP, MTHFD1L

Column: Table6.xlsx-Sheet1-Random_forest
Genes (10): GABRD, PAK1IP1, DDX10, DKC1, COL10A1, IL1RAP, BMP8A, NUP107, MTHFD1L, CIP2A

Column: Table6.xlsx-Sheet1-XGBoost
Genes (10): SLC39A10, CLDN1, DSCC1, CHGA, IL1RAP, ACAN, GABRD, CEMIP, DDX10, PRRC2C
